Gene lists read by software from the paper's tables and supplementary files (Rummagene). Names were converted to human gene symbols, whatever the organism studied; row order is not kept.

Genes (60): PCNT RAD51AP1 DCK CEP72 KIF24 CNTROB ANP32E POLA2 CDC45 CDC6 TIPIN SKA3 DDX11 UHRF1 CLSPN CDK4 BAZ1B DHFR PCLAF RRM1 RAD18 ATRIP KIF4A PKMYT1 TIMELESS TRIP13 KPNB1 CCT3 CENPF ESCO2 PRIM1 TSN HAT1 KNTC1 CENPE POLE2 SLC29A1 MELK MCM10 TYMS DUT TK1 ZW10 SMC2 RMI1 CEP192 H3C15 TTI1 UBE2C NCAPG2 ZWILCH HAUS7 RRM2 RBL1 MIS18BP1 CHEK1 DIAPH3 FAM111A UBE2T RFC3
Column: cancers-15-01420.nxml--Protein
Caption: either only in one cell line or shared in two to five cell lines (**Table 12**)  Gene variants/mutations present in the cell lines investigated in this studyGeneDDX41GRIN2ALILRB1PLCG1PCLO •NHSPIK3R1EIF4A1EPHA2ERCC3MKI67PRKNPOLECDKN1CIGSF3MED12

Genes (8): GNAS ZNF217 SAMHD1 PLCG1 AURKA SRC NCOA3 BCL2L1
Column: cancers-15-01420.nxml--Transcript

Genes (15): GRIN2A MED12 EPHA2 IGSF3 ERCC3 DDX41 PRKN CDKN1C PLCG1 PIK3R1 POLE LILRB1 NHS MKI67 EIF4A1
Column: cancers-15-01420.nxml--Unnamed_0

Paper: PMC10000985
